Paper: PMC10233358
Source: Rummagene, which extracts columns of genes from supplementary tables. Genes are given as human symbols even where the study used another organism, and not in the table's order.

Column: mct-23-0039_supplementary_table1_suppst1.docx-0-Protein_name
Caption: Supplementary Table1  Click here for additional data file
Genes (23): SMN1, CTLA4, CD86, ICOS, CD28, PECAM1, CD274, CD19, CD14, CD34, CD40, CD163, GZMB, TNFRSF18, FOXP3, VSIR, CD27, CD4, HAVCR2, CD276, CD40LG, CD44, LAG3
